Paper: PMC5865308
Gene lists read by software from the paper's tables and supplementary files (Rummagene). Names were converted to human gene symbols, whatever the organism studied; row order is not kept.

Column: CMJ-131-643.nxml--Candidate_gene
Caption: the single-nucleotide polymorphisms (SNPs) was 97.5% using the Sequenom MassArray system. As shown in **Supplementary Table 2**  Hardy-Weinberg equilibrium tests for all Chinese Han participants in this studyPNFKB1/MANBASTAT3BATFMYCZFP36L1OLIG3EOMESMYB/AHI1
Genes (7): BATF, EOMES, MYC, OCA2, OLIG3, STAT3, ZFP36L1
